Gene lists read by software from the paper's tables and supplementary files (Rummagene). Names were converted to human gene symbols, whatever the organism studied; row order is not kept.

Genes (13): APP ATXN1 DSCAM EVI5 EXOC6B MFSD6 MKLN1 PRKCE RPRD1B SETBP1 TASP1 TRPC6 TTC3
Column: main.nxml-Table_1-Host_gene

Paper: PMC11804815
